Paper: PMC13669273
Gene lists read by software from the paper's tables and supplementary files (Rummagene). Names were converted to human gene symbols, whatever the organism studied; row order is not kept.

Column: 43556_2026_622_MOESM1_ESM.docx-2-Name
Genes (9): CDH1, CCND1, CDH2, PCNA, AKT1, VIM, SNAI1, CDK1, MKI67
